Paper: PMC6764965
Gene lists read by software from the paper's tables and supplementary files (Rummagene). Names were converted to human gene symbols, whatever the organism studied; row order is not kept.

Column: 41467_2019_12276_MOESM7_ESM.xlsx-Supplementary_Data_4-Unnamed_2; 41467_2019_12276_MOESM8_ESM.xlsx-Supplementary_Data_5-Unnamed_1
Caption: of the top variants fell below the significance threshold. This analysis revealed an additional 2**4**  Supplementary Data 4
Genes (311): ABCF2, ACAN, ACBD4, ADAMTS17, ADAMTS5, ADAMTS6, ADAMTSL3, ADCY3, ADCY9, ADGRG6, ALDH2, ANAPC16, ANK3, ANKRD39, ANTXR1, AP3D1, APOLD1, ARHGAP26, ARHGEF11, ARHGEF12, ARID3B, ARID5B, ASTN2, ATAD2B, ATP13A2, ATP7A, ATXN7L3, AXDND1, AXIN1, AXIN2, B4GALNT3, BCKDHA, BCKDHB, BCL6, BCL6B, BNC2, BOC, BOK, BPTF, CABLES1, CACNA1E, CAMK1D, CAPRIN2, CCDC12, CCDC17, CCDC25, CCDC3, CCDC80, CCDC91, CDK6, CENPP, CEP120, CFAP65, CHAD, CHFR, CHST11, CIAO3, CLPB, CMIP, COG6, COL6A2, COLGALT2, COMMD1, COPG1, CPZ, CRADD, CREB3L2, CRIM1, CRIP3, CRISPLD2, CSGALNACT1, CYP19A1, CYP26B1, DAAM2, DAB2, DDAH1, DDR2, DDX27, DIS3L2, DLC1, DLK1, DNAH2, DNM3, DNMT3A, DOK1, DPEP1, DPY19L3, DYM, E2F1, EEF1AKMT2, EFEMP1, EIF2AK3, ELF1, ELMO1, ELP1, EPB41L2, ESR1, ETV6, EXOC6B, FAAH2, FADS2, FBLN5, FBN1, FBN2, FBRSL1, FGF18, FGFR4, FHOD3, FIBIN, FKBP6, FLI1, FNDC3B, FOXM1, FOXO3, FRYL, GALR1, GATAD2A, GATAD2B, GCKR, GDF5, GHSR, GLCCI1, GLDC, GLDN, GLI2, GMDS, GNAS, GPAM, GRB7, HAGHL, HAPLN3, HDAC9, HMGA1, HMGA2, HOMEZ, ICAM1, IER2, IGF1, IGF1R, IGF2BP2, IGFBP3, IGFBP4, IHH, IL16, IL17RD, INPP5B, INSR, ITPK1, ITSN1, JAK2, KCNJ12, KCNQ1, KIZ, L3MBTL3, LAMA2, LAMC1, LCORL, LHPP, LMO1, LOXL1, LOXL2, LOXL4, LTBP1, LTBP2, MAFF, MAX, MCC, MECOM, MED13L, MEGF9, MIB2, MKRN3, MLLT11, MOV10, MOXD1, MSMP, MYMK, MYO1F, MYO9B, NCLN, NCOR2, NEK4, NFATC1, NFIC, NHEJ1, NOX4, NPR2, NPR3, NSD1, NUCLEOLIN, PAPPA2, PARPBP, PASK, PATZ1, PAX1, PCDHB16, PCSK5, PCSK6, PDCL2, PDE3A, PDE8A, PEX11A, PGP, PGPEP1L, PHC1, PIEZO1, PIK3R1, PIP4K2A, PIP4K2B, PKN2, PLAG1, PLEC, PLEKHA1, PLEKHN1, PLOD2, PODN, POLN, POLR3E, PPM1B, PRIM1, PRKAR2A, PRKG1, PRKG2, PRRX1, PSMC3, PSMG1, PTPN14, PTPN9, PXDN, QSOX2, R3HDM1, RAD51B, RCN3, REST, RORA, RRBP1, RREB1, SAMD4A, SATB2, SCIN, SCN4A, SCUBE3, SERPINE2, SERPINH1, SH3RF3, SIX4, SLC22A3, SLC25A21, SLC27A3, SLC38A4, SLC44A2, SLIT3, SMAD3, SMPD3, SOBP, SORBS2, SP7, SPAG6, SPTBN1, SPTY2D1, SRRM2, ST3GAL4, STAB1, STAT1, STC2, STMP1, STRBP, SUPT3H, SYN3, TACR3, TAF5, TBX15, TC2N, TET1, TET2, TGFB2, TH, THOC1, TLE3, TNNT1, TNPO1, TOP1MT, TRIP11, TRPS1, UBE2C, UBE2Z, UNCX, USP34, VGLL4, VIL1, WDR72, WNT6, WWP2, WWTR1, XRCC1, ZBTB38, ZBTB4, ZFAT, ZHX3, ZKSCAN1, ZMIZ1, ZNF143, ZNF483, ZNF521, ZNF638, ZNF70, ZNF713, ZNF76, ZNF763, ZNF793, ZZZ3

Column: 41467_2019_12276_MOESM5_ESM.xlsx-Supplementary_Data_2-Unnamed_8
Caption: observed 363 independent loci, including nine novel loci with genome-wide significance (Supplementary Data 1, **2**)  Supplementary Data 2
Genes (216): ABCF2, ACAN, ACBD4, ADAMTS5, ADAMTS6, ADAMTSL3, ADCY9, ADGRG6, ALDH2, ANAPC16, ANK3, ANKRD39, ANTXR1, AP3D1, APOLD1, ARHGEF11, ARHGEF12, ARID5B, ATP13A2, AXDND1, AXIN1, B4GALNT3, BCKDHA, BCL6, BNC2, BPTF, CABLES1, CACNA1E, CAPRIN2, CCDC12, CCDC17, CCDC25, CCDC3, CCDC80, CCDC91, CDK6, CENPP, CEP120, CHAD, CHFR, CHST11, CLPB, CMIP, COG6, COL6A2, COLGALT2, COPG1, CPZ, CREB3L2, CRIP3, CRISPLD2, CSGALNACT1, CYP19A1, DAAM2, DAB2, DDAH1, DDR2, DDX27, DIS3L2, DLC1, DLK1, DNAH2, DNM3, DPEP1, DPY19L3, DYM, EFEMP1, EIF2AK3, ELF1, ELP1, ESR1, EXOC6B, FAAH2, FADS2, FBN1, FBN2, FGFR4, FHOD3, FIBIN, FNDC3B, FOXM1, FRYL, GALR1, GATAD2A, GCKR, GDF5, GLCCI1, GLDC, GLI2, GMDS, GNAS, GPAM, HDAC9, HMGA1, HMGA2, HOMEZ, IER2, IGF2BP2, IGFBP4, IL17RD, INPP5B, INSR, ITSN1, JAK2, KCNJ12, KIZ, LCORL, LMO1, LOXL2, LOXL4, LTBP1, LTBP2, MAFF, MAX, MCC, MECOM, MED13L, MEGF9, MIB2, MKRN3, MOV10, MOXD1, MSMP, MYMK, MYO1F, MYO9B, NFATC1, NHEJ1, NOX4, NPR3, PAPPA2, PARPBP, PASK, PCDHB16, PCSK5, PCSK6, PDCL2, PDE3A, PHC1, PIK3R1, PIP4K2A, PKN2, PLCB1, PLEKHA1, PLOD2, PODN, POLN, POLR3E, PPM1B, PRKG1, PRRX1, PSMC3, PTPN14, PTPN9, PXDN, QSOX2, R3HDM1, RAD51B, RCN3, REST, RORA, RRBP1, RREB1, SAMD4A, SATB2, SCIN, SEPTIN9, SERPINE2, SERPINH1, SH3RF3, SLC22A3, SLC27A3, SLC38A4, SLC44A2, SLIT3, SMPD3, SOBP, SORBS2, SPTY2D1, SRRM2, ST3GAL4, STAT1, STMP1, STRBP, SUPT3H, SYN3, TACR3, TAF5, TET1, TET2, TGFB2, TH, THOC1, TLE3, TNNT1, TNPO1, TOP1MT, TRIP11, TRPS1, UBE2C, USP34, VGLL4, WDR72, WWTR1, XRCC1, ZBTB38, ZFAT, ZHX3, ZKSCAN1, ZNF143, ZNF483, ZNF521, ZNF70, ZNF713, ZNF793, ZZZ3

Column: 41467_2019_12276_MOESM9_ESM.xlsx-Supplementary_Data_7-Unnamed_8
Caption: We annotated the variants that were in LD (r2 > 0.8) with the 5**7**  Supplementary Data 7
Genes (96): ACAN, ADAMTS17, ADCY3, ALDH2, AP4E1, ASCC1, ATP13A2, B3GNT8, BMP6, BRWD1, C17orf58, CCDC17, CFAP65, CHAD, CHD1L, CNNM3, COL6A2, CRIP3, CSGALNACT1, CTNNAL1, CYB5D1, CYP26B1, DDX27, DLK1, DMAC2, DNAH2, DPEP1, ERBB2, EXOSC5, FBN2, FGFR4, FIBIN, FNDC3B, FOXD2, FOXM1, GCKR, GDF5, GH1, GHR, GIP, GNA12, GNL3, GOLGA3, GSDMC, IER2, IGFBP3, IHH, INS-IGF2, JAK2, KDM6B, KLHL27, LAMC1, LIMK2, NEK4, NSD1, NTAN1, OR5T3, PATZ1, PCDHB11, PCDHB15, PCDHB16, PCDHB6, PCDHB7, PDE8A, PIP4K2A, PLA2G3, PLAG1, PLEC, PLOD2, PRIM1, RADX, REST, RRBP1, RREB1, SCIN, SIRAL2, SIX6, SLC25A5, SLC27A3, SLC44A2, SOAT1, SP7, SPCS1, STAB1, TMEM245, TRIP11, UBE2C, UQCC1, WSB1, WWTR1, ZNF143, ZNF3, ZNF462, ZNF70, ZNFX1, ZRANB3

Column: 41467_2019_12276_MOESM4_ESM.xlsx-Supplementary_Data_1-Unnamed_1
Caption: by considering the positional relationships of the variants reached genome-wide significance (PGWAS <5.0 × **1**)  Supplementary Data 1
Genes (215): ABCF2, ACAN, ACBD4, ADAMTS5, ADAMTS6, ADAMTSL3, ADCY9, ADGRG6, ALDH2, ANAPC16, ANK3, ANKRD39, ANTXR1, AP3D1, APOLD1, ARHGEF11, ARHGEF12, ARID5B, ATP13A2, AXDND1, AXIN1, B4GALNT3, BCKDHA, BCL6, BNC2, BPTF, CABLES1, CACNA1E, CAPRIN2, CCDC12, CCDC17, CCDC25, CCDC3, CCDC80, CCDC91, CDK6, CENPP, CEP120, CHAD, CHFR, CHST11, CLPB, CMIP, COG6, COL6A2, COLGALT2, COPG1, CPZ, CREB3L2, CRIP3, CRISPLD2, CSGALNACT1, CYP19A1, DAAM2, DAB2, DDAH1, DDR2, DDX27, DIS3L2, DLC1, DLK1, DNAH2, DNM3, DPEP1, DPY19L3, DYM, EFEMP1, EIF2AK3, ELF1, ELP1, ESR1, EXOC6B, FADS2, FBN1, FBN2, FGFR4, FHOD3, FIBIN, FNDC3B, FOXM1, FRYL, GALR1, GATAD2A, GCKR, GDF5, GLCCI1, GLDC, GLI2, GMDS, GNAS, GPAM, HDAC9, HMGA1, HMGA2, HOMEZ, IER2, IGF2BP2, IGFBP4, IL17RD, INPP5B, INSR, ITSN1, JAK2, KCNJ12, KIZ, LCORL, LMO1, LOXL2, LOXL4, LTBP1, LTBP2, MAFF, MAX, MCC, MECOM, MED13L, MEGF9, MIB2, MKRN3, MOV10, MOXD1, MSMP, MYMK, MYO1F, MYO9B, NFATC1, NHEJ1, NOX4, NPR3, PAPPA2, PARPBP, PASK, PCDHB16, PCSK5, PCSK6, PDCL2, PDE3A, PHC1, PIK3R1, PIP4K2A, PKN2, PLCB1, PLEKHA1, PLOD2, PODN, POLN, POLR3E, PPM1B, PRKG1, PRRX1, PSMC3, PTPN14, PTPN9, PXDN, QSOX2, R3HDM1, RAD51B, RCN3, REST, RORA, RRBP1, RREB1, SAMD4A, SATB2, SCIN, SEPTIN9, SERPINE2, SERPINH1, SH3RF3, SLC22A3, SLC27A3, SLC38A4, SLC44A2, SLIT3, SMPD3, SOBP, SORBS2, SPTY2D1, SRRM2, ST3GAL4, STAT1, STMP1, STRBP, SUPT3H, SYN3, TACR3, TAF5, TET1, TET2, TGFB2, TH, THOC1, TLE3, TNNT1, TNPO1, TOP1MT, TRIP11, TRPS1, UBE2C, USP34, VGLL4, WDR72, WWTR1, XRCC1, ZBTB38, ZFAT, ZHX3, ZKSCAN1, ZNF143, ZNF483, ZNF521, ZNF70, ZNF713, ZNF793, ZZZ3

Column: 41467_2019_Article_12276.nxml--Candidate_genes_annotation
Genes (15): ATAD2B, CFAP65, COL6A2, CSGALNACT1, CYP26B1, EXOC6B, FIBIN, IER2, KCNQ1, RADX, SCIN, SLC27A3, SP7, TBX15, ZNF70

Column: 41467_2019_12276_MOESM6_ESM.xlsx-Supplementary_Data_3-Unnamed_3
Caption: Next, to investigate independently associated signals underlying the identified **3**  Supplementary Data 3
Genes (117): ACAN, ADAMTS17, ADAMTS6, ADAMTSL3, ADCY3, ANTXR1, ARHGAP26, ARID3B, ASTN2, ATAD2B, ATP7A, ATXN7L3, AXIN2, B4GALNT3, BCKDHB, BCL6B, BOC, BOK, CABLES1, CAMK1D, CDK6, CFAP65, CIAO3, COMMD1, CRADD, CRIM1, CYP26B1, DNMT3A, DOK1, E2F1, EEF1AKMT2, ELMO1, EPB41L2, ESR1, ETV6, FBLN5, FBN1, FBRSL1, FGF18, FKBP6, FLI1, FNDC3B, FOXO3, GATAD2B, GHR, GHSR, GLDN, GLI2, GRB7, HAGHL, HAPLN3, HDAC9, ICAM1, IGF1, IGF1R, IGFBP3, IHH, IL16, INSR, ITPK1, KCNQ1, L3MBTL3, LAMA2, LAMC1, LCORL, LHPP, LOXL1, LTBP1, MECOM, MLLT11, NCLN, NCOR2, NEK4, NFIC, NPR2, NPR3, NSD1, NUCLEOLIN, PATZ1, PAX1, PCSK5, PDE8A, PEX11A, PGP, PGPEP1L, PIEZO1, PIP4K2B, PLAG1, PLEC, PLEKHN1, PRIM1, PRKAR2A, PRKG2, PSMG1, SCN4A, SCUBE3, SIX4, SLC25A21, SMAD3, SP7, SPAG6, SPTBN1, ST3GAL4, STAB1, STC2, TBX15, TC2N, UBE2Z, UNCX, VIL1, WNT6, WWP2, ZBTB4, ZMIZ1, ZNF638, ZNF76, ZNF763
